Paper: PMC8690979
Gene lists read by software from the paper's tables and supplementary files (Rummagene). Names were converted to human gene symbols, whatever the organism studied; row order is not kept.

Column: 12711_2021_684_MOESM4_ESM.xlsx-Sheet1-Gene_name
Caption: least 11 GWAS peaks. The top three significant SNPs were on chromosome 5 at 37,3**4**  Additional file 4: Table S3. Annotation of the genes detected with the top 2000 SNPs associated with FCR in the GWAS. The top 2000 SNPs were screened according to − log10 (P). The cells highlighted in red on the chromosome line represent SNPs that reached the Bonferroni threshold. The average FST and Pi of the slide windows are also provided based on the analysis of selective sweeps
Genes (638): TTC3, SPTBN5, KIF26A, DTNB, SLC8A3, RO60, GPC3, SORCS3, ADAMTS13, PLEKHF1, MFAP5, CHD1L, PLA2G4B, ATP6V0A1, STK40, DIS3L2, DNAJC3, AK9, PTPRF, LSAMP, GABRR1, GPHN, CALN1, HECW2, ZC3H13, INSC, HNRNPA2B1, LHPP, MBNL3, CCDC146, CTR9, ABL2, ENTPD1, DCC, POU2F3, RPAIN, FUCA2, REV3L, ADGRG4, GABRB3, USP40, ANKS3, CPXM2, SMOC1, RTN1, SLC25A26, INPP5B, MOCOS, KIRREL3, FSIP1, KANSL1, MYO1D, STARD13, HYDIN, JAG2, GJB5, APPL2, ACAN, CHST15, TMEM108, NBEAL1, ATP7B, PARD3B, TCF7, SLC39A10, GRIK1, ARID1A, SLC13A3, SEPSECS, CACNA1G, PPP1R42, SLC5A10, IL22RA2, MAPRE2, EZH1, MDGA2, IFT122, GTF2H1, RASAL2, FRMD4A, CMKLR2, GRAP, DENND2B, DPF3, CTBP2, SPOCK2, RAB11FIP2, NUDT13, ADRA1D, MGA, FNBP1L, YES1, TTBK2, TMCC1, PRRX1, MBL2, HACE1, CDH2, XRCC6, RPN2, TMEM41B, MYB, IGF1R, TCERG1, AUTS2, SGCZ, TRAPPC9, NOS1AP, CHST9, NDUFAF4, BPIFB6, DAB1, SORCS2, HYCC2, IHO1, BZW2, CD2AP, SEMA3C, PTCD3, ATG13, HERC2, MATN3, HDAC9, DGKZ, B4GALNT4, LRCH3, STRADB, APBB2, ST3GAL5, ROR1, STXBP6, WDFY4, LMX1A, MDGA1, MYT1, SAR1B, DPYSL3, METTL18, RTCA, SLC7A6, WDR7, TRIM24, PPM1H, ZBTB21, UNC5D, TRERF1, NOL4, SHOC2, B9D1, DYSF, ATG5, QTMAN, AFF1, CRYBG1, CITED2, TCOF1, CXCL14, FLT1, RAPH1, SUSD6, VWA3B, BRI3, BOLL, ADSS1, SMYD1, DPH6, PDZRN4, RXRG, ACTR3B, CFLAR, GALNT11, DNAH7, SORCS1, INPP5A, CTNND2, ZNF292, AKT1, ELFN2, XKR5, USP49, ACACA, NEDD4L, SAMD11, EIF4E2, TYW5, DPYD, MAPKBP1, PLEKHG4, PLAC9, LTK, LARGE1, XPO6, CMPK1, MMS22L, DTNA, PDZK1, TRMT13, TIAM2, ADA, ZDBF2, PTPRG, SLC44A3, DRGX, GPR156, KIAA0586, NME7, CDK8, ITK, FHIT, CTPS2, MAP4, MIMS2, TSPAN7, FPGT, KCNK2, TAFA1, TTC7A, LMO1, ANGPT1, NPPC, TMIE, GPR176, CRBN, SERTM1, ABCF2, FMNL2, RNPEPL1, BACH2, MIPOL1, DCAF5, CHCHD3, VIP, WNT16, USP54, TXNDC16, OGDHL, CAMK2G, GALNT18, RIPOR2, ZIC3, PKP1, JADE2, FREM2, REEP1, MATCAP2, SH3RF3, NPAS3, LRSAM1, CNGA2, UBXN11, WDR53, ECHDC1, MANEA, SLC16A12, PRICKLE1, ACTR2, NMBR, ADAMTS9, ZBTB46, XPR1, SGK3, KCND2, COPS7B, GBF1, KMT2C, ESRRB, ME2, TIPRL, GABRA3, NKX2-2, NRXN3, PTPRC, SASH1, DENND1B, C1QA, SAMD4A, PTPN4, SIAH3, SUCO, PDZRN3, LIN28B, FRMPD2, EIF4E3, FAM174B, GLUD1, KLHL14, TOLLIP, SATB2, ZNF469, CILP, RGS4, SLC17A5, EXOC4, PLPPR5, COL19A1, INO80, KCNJ6, TSFM, ARHGAP31, RNPC3, CCNI2, CHST11, KLHL15, LYVE1, KCTD16, ATAD2, STK17B, SLC25A22, AFG1L, ADNP, WDR33, PLCL1, FRMD7, RIMKLB, BLTP3A, NRG3, CAND1, ACO2, SUCLG2, CAMKK1, PHF21A, ENPEP, PCLO, ASPM, RGS12, DIDO1, PKD2L1, MAN1A2, GSTK1, PAMR1, GRM7, ITPR1, MAP7D2, SACK1F, ARID4B, LRRC9, GLT8D2, NAV3, PTPN12, TCERG1L, SIAH1, FRMD4B, ZNF521, CHP1, MCF2L2, RPS6KA1, SCAF11, CNTN4, TMEM144, SCUBE2, KLHL3, CLPX, LRCH1, TACC1, GREB1L, GUCY2F, SEPTIN5, NCKAP5, FSTL4, PASD1, CCDC141, AGRN, ATP8B1, SMARCD3, MACF1, NTNG1, SCG5, BMP4, KDM3A, CACNA1E, TACC2, GLRA2, RUFY1, SHANK3, CCNYL1, CDC27, BRPF3, STXBP5L, SPATS2L, TPK1, TOP1, TUB, RELN, ENTPD5, TAF4, TEDC1, FRRS1, TNS3, NRP2, MICAL2, PGS1, KLHL32, SLC41A2, FZD3, EVI5, MYLIP, VCL, MAPK4, FOXP1, SLF2, PACS2, RGS2, PRICKLE2, EPB41, LHX9, RGS6, ZFYVE28, HSD17B7, SBF2, ITGB5, VANGL1, LDLRAD4, CTNNAL1, ADAMTS2, SPG21, EIF4G2, USP22, IMMT, FILIP1L, HS6ST3, SMIM14, MITF, ACVR1C, ZFYVE1, HTR4, GRIK2, PDE6D, KCNH6, RNF19B, KLHL20, ST3GAL6, AMPD3, RFX4, PEX16, CAPZA2, GPHB5, TTC29, MTA1, GPR63, MIPEP, NLGN1, ITM2B, ANKFY1, AHCY, LPAR5, FUT9, PLEKHH1, SMARCC1, CTNNA2, KCNT2, NBEA, CD28, ARHGAP29, TSHZ2, CLYBL, CNTN6, CSMD2, CFAP58, GRID2, FBN3, TBX18, GSK3B, SYT16, TYRO3, COQ10B, IRAG1, B4GALT3, KCTD1, CHTF18, PTPRZ1, AFF2, PDS5B, DOCK7, FBXL8, SKAP1, ATF6, L2HGDH, CACNA1H, STX17, FBXO34, ARHGEF6, CHD2, COL23A1, AGAP3, CDC40, GAP43, ZMYND11, NOTCH2, CACNA2D1, UBE2E3, MAGI2, FRMPD4, SUFU, PPHLN1, USP47, ADD3, PCDH15, NFYB, CACHD1, GRIA1, ACSL1, ARHGAP22, RFTN2, EPS8L2, ABHD2, GLRX3, HGF, OPCML, ABTB2, RYBP, CCDC9B, OSBPL9, CCSER1, NCOA1, VSTM4, PTPRT, ASXL2, COL12A1, MAGI1, ASB15, NDST2, MTMR14, SLC35A3, SOS1, ADK, RALGAPA2, NUDT14, ATRNL1, B4GALT4, TENM4, SERPINF2, ATAD1, SLC25A48, DOCK1, DENND2A, MOGAT1, KAT6B, CDCA3, ITGA11, NEK7, NVL, ARFGEF1, KALRN, IGFBP2, GRPR, EXOC6B, ATG3, PKD1, TMEM272, UGGT2, CPED1, NUP210, ITPKB, EDC4, PLA2G4F, CAMSAP2, RYR3, PPP2CA, SLC9A9, TMEM168, HMGN2, ERP44, TP63, MECOM, ST3GAL3, MAST2, LRRN1, TMEM39A, SYNPO2L, SH3BGRL2, EPHA6, PAQR7, KDM4B, CCDC148, CDC5L, MEI1, SPATA46, RRAGC, SATB1, ALK, DNM1, SRRM3, RAPGEF6, MAPKAPK3, SLC25A21, ENO2, P4HA1, FAM237A, F5, CAVIN1, MSRA, MTF1, LYST, VAV3, SYT1, JAK1, RALY, ZC3H18, TANC2, CNGB1, THRAP3, NELL1, MAMLD1, RAE1, PTPRN2, MEAF6, ZCRB1, MME, PPP6R2, MAPK14, HTR2A, PMM1, PKD2L2, SOX2, FAT2, PLPPR4, TMEM179, SNTG1, FAM53B, TMEM121, FGGY, NTMT2, RNF141, SF3A3, NFASC, AP1S3, CCDC174, PNPLA7, ZNF438, CCDC178, GCH1, PTCHD1, SLC30A7, ARMC9, PBX1, FNDC7, SLC25A30, PRRC2C
